Source: Rummagene, which extracts columns of genes from supplementary tables. Genes are given as human symbols even where the study used another organism, and not in the table's order.

Genes (87): ABCA12 ACADSB ADGRL3 AGTR1 AKR1B10 AKR7A3 ALX1 AMT APLN ARSJ ART3 BMAL2 BTNL8 C1QBP CASP1 CCL13 CCL2 CCL3L3 CDH1 CHAC2 CHST2 COL8A1 DEPTOR ECT2 EGFLAM ENPP6 EPHA4 EVC FRMD8 GHITM GNG7 GPM6B GSTT1 H1-4 H2BC12 HEMGN HHIPL2 HIGD1B IFIH1 ITIH5 KCNA4 KCNH8 KLKB1 LURAP1L MAFB MRPL15 MSR1 MYC MYL7 MYOZ3 NACC2 NKD2 OAS1 PDZRN4 PLAAT2 PPA1 PRRX2 PTPRN2 S100A2 SCIN SCN3A SERPINH1 SLC2A12 SLC7A13 SLCO4A1 SNRNP200 SOX18 SV2B SYNM TAFA1 TFB1M TGFBI THEM6 TIMP1 TMEM144 TMT1B TNFRSF12A TNNC2 TRIM63 TRPC4 UCHL1 UCHL3 UCK2 UNC5CL YPEL4 ZNF16 ZNF280D
Column: 1752-0509-6-117-S2.xls-Day_3-GeneSymbol
Caption: lists of DE transcripts from days 3 and 7 are available in Additional file **2**  Additional file 2All genes found differentially expressed on day 3 or 7 post infection  Click here for file

Genes (734): ABLIM3 ABTB1 ACACB ACTN2 ACTR3 ADAMTS4 ADGRL3 ADHFE1 ADM ADORA2B AGER AGO2 AGR2 AGTR1 AHCY AHNAK AJAP1 AJUBA ALDH1A1 ALG10 ALOX12 ALPI ALX1 AMY2B ANAPC16 ANK3 ANKRD22 ANLN APLN APOO APRT AREG ARHGAP11A ARHGAP24 ARHGAP6 ARHGEF18 ARL14 ARL5B ARSJ ASPM ASTN1 ASTN2 ATAD3A ATP2A2 ATP6V1B1 AUNIP AURKB AVPR2 BAIAP2L1 BCAS3 BCL2L14 BEND6 BID BIRC7 BMAL2 BMP7 BTNL8 BUB1B BYSL BZW2 C1QTNF7 C1S C1orf115 C1orf162 C3orf18 C4orf17 C9orf40 CA13 CA14 CACNA2D2 CAMK2D CAMK2N1 CBX5 CBX7 CCDC134 CCDC191 CCDC7 CCL11 CCL13 CCL2 CCL3L3 CCL4 CCL8 CCNA2 CCNB1 CCNE1 CCNE2 CCNF CCR1 CCR2 CCR5 CD274 CD300LG CD40 CD47 CD80 CDC20 CDC25A CDCA2 CDCA3 CDCA5 CDCA7 CDCA8 CDH4 CDKN1A CDKN3 CDRT4 CDT1 CENPA CENPE CENPF CENPO CEP15 CEP55 CETP CFD CHAC2 CHD6 CHDH CHEK1 CHPT1 CHST1 CKAP2 CKAP2L CKS2 CLDN1 CLDN2 CLDN5 CLEC4A CLIC2 CMTM8 CNIH3 CNOT8 CNOT9 COL13A1 COL6A2 COP1 COX5A CPOX CRELD2 CRIM1 CRLF1 CRY2 CTAG1A CTAG2 CTDSPL CTLA4 CTNND1 CTPS1 CTSL CUTC CXCL3 CYBRD1 CYP1B1 CYP4B1 CYP4F2 DACH1 DCAF17 DCAF8 DCTPP1 DCUN1D5 DDX17 DENND1A DENND2A DENND2B DENND3 DEPDC1B DHRS12 DIAPH3 DMGDH DMTN DPH3 DPP4 DRC10 DRD2 DSCC1 DTYMK DYRK3 E2F3 E2F7 E2F8 ECE2 ECT2 EDN3 EGFLAM EGFR EGR2 EIF4A1 ELAVL1 ELMOD2 ENO1 ENPP6 EPHX4 EPM2A EPN2 EPN3 EREG ESPL1 ETHE1 ETNK2 ETV4 EXPH5 EZH1 FAM110B FAM111B FAM13C FAM216A FANCD2 FANCI FAP FBXL14 FBXO10 FBXO5 FBXW4 FEN1 FGF13 FGFBP1 FIBIN FIBP FICD FKBP11 FLRT3 FLVCR1 FOSL1 FOXA3 FOXI1 FOXO4 FRAS1 FRMD3 FXYD1 FZD4 GABPB2 GADL1 GART GBP2 GCNT2 GDPD5 GFPT1 GINS2 GJB2 GLRA2 GMNN GMPPB GNAL GNL3 GPC3 GPIHBP1 GPM6B GRK3 GRK6 GSPT1 GSTM4 GSTM5 GSTT1 GTF2A1L GTF2IRD2 H1-4 H1-5 H2AC13 H2AC16 H2AX H2BC12 H2BC5 H3C2 H3C3 H3C7 H4C3 H4C4 H4C7 HAS2 HASPIN HELLS HIF1A HIGD1B HJURP HK2 HLF HM13 HMMR HMOX1 HRK HS2ST1 HSD11B1 HSD11B2 HSF2BP HSP90B1 HSPA5 HSPD1 HTR7 HUS1 HYOU1 ICA1L ICOS ID4 IFNG IGF1 IGSF10 IL10 IL1A IL1RAP IL1RN IL21R IL3 IL4R IL6 IL7 INSR IQGAP3 ISLR ISLR2 ITGA2 ITGA8 ITGB6 ITIH5 ITPRIPL1 IVD KCNB2 KCNE2 KCNJ8 KCNMB3 KCNMB4 KCNV1 KDR KIAA0232 KIAA1217 KIF11 KIF18A KIF23 KIF2C KIF4A KIT KLC3 KLC4 KLHDC8A KLHL3 KLHL32 KNL1 KRT18 KRTAP10-11 LAD1 LAG3 LAMA1 LAMB2 LARS2 LDHA LEPR LETM2 LGALS3 LHFPL6 LIF LIMK1 LIPH LMNB2 LMO7 LMOD1 LNPEP LOXL2 LRFN4 LRP8 LRR1 LRRC2 LRRC59 LTK LY96 LYSMD4 MAD2L1 MAFB MANF MAOA MAP4 MAP4K2 MAPKAPK3 MARF1 MCM10 MCM2 MCM3 MCM4 MCM7 MCTS1 MEF2D MEIS1 MELK METTL21A MLC1 MMP1 MMP7 MOGAT1 MPZL2 MRPL15 MRPS11 MRPS17 MRPS30 MS4A15 MSANTD3 MSMB MSR1 MT1F MT1G MTARC1 MTHFD1L MTHFD2 MTURN MXI1 MXRA5 MYBL2 MYC MYL10 MYL7 MYOZ3 NAALAD2 NAALADL2 NACC2 NANS NAPG NCAPH NDC1 NDC80 NDRG1 NDRG2 NDST3 NEK2 NEK6 NETO2 NFYB NKD2 NKIRAS1 NMNAT2 NOCT NOL6 NOLC1 NOTCH4 NR1H4 NR6A1 NRAS NRIP3 NTN4 NUF2 NUPR1 OAF OIP5 OLFML2A OLFML2B OLIG1 OPHN1 OR10A3 ORC1 ORC6 ORM1 OSM OSTC P2RX2 P2RX5 P2RY6 PACSIN3 PALS1 PARD6G PARP11 PARP8 PBK PBX4 PCCB PCGF2 PCNA PCOLCE2 PCSK6 PDE7B PDE9A PDGFB PDLIM7 PDZRN4 PGAM1 PGGT1B PGM3 PHLDA1 PHLDA2 PIK3IP1 PIK3R1 PIM1 PIMREG PKIB PKIG PLA1A PLA2G3 PLA2G7 PLA2R1 PLAG1 PLAU PLAUR PLEKHB2 PLK1 PLOD2 PLPPR4 PLXDC1 PLXND1 POGZ POLE2 POU6F1 PPA1 PPEF1 PPIB PPIF PPIL1 PRC1 PRDM2 PRDX4 PRKACB PRR5 PRRX2 PRTFDC1 PSMB10 PSMB8 PSMD14 PTCH1 PTH1R PTN PTPRN2 PTTG1 PTX3 PXDC1 PYCR1 RAB20 RACGAP1 RAD51 RAD51C RAD54L RADIL RAI2 RARB RBPMS REEP1 REG1A RELN RFLNA RFLNB RGN RGS20 RGS5 RGS6 RGS7 RHBDL3 RIPK4 RMI2 RNASE6 RNASEH2A RNF32 RPF2 RPL15 RPL36A RPP40 RPS6KA4 RRAGB RRAGD RRM2 RSPO2 RTKN2 SACK1D SAMSN1 SAPCD2 SAR1B SCAMP5 SCD5 SCN4B SCNN1D SCUBE1 SCUBE2 SDF2L1 SEC11C SEC14L3 SEC22C SEC24D SEC61G SEMA5A SEMA6A SEMA6C SERF1B SERPINB1 SERPINH1 SESN3 SGPP2 SH2D3C SH3GL3 SHCBP1 SHMT2 SIAE SIGLEC11 SKA1 SKA3 SLBP SLC16A1 SLC16A10 SLC23A1 SLC25A22 SLC27A2 SLC2A4 SLC35D1 SLC39A8 SLC39A9 SLC41A2 SLC43A3 SLC6A14 SLC7A13 SLC7A5 SLCO4A1 SLITRK2 SLITRK5 SLPI SMC2 SNRNP200 SOCS1 SOD2 SOSTDC1 SPAG5 SPARC SPCS3 SPDL1 SRPRB SRSF12 STARD13 STC1 STEAP1 STIL STIMATE STING1 SULT4A1 SUSD2 SYNCRIP SYNM TAFA1 TANK TAOK2 TBX19 TBX2 TBX5 TCTN2 TEDC2 TEX26 TEX29 TGFBI TGFBR1 TGFBR3 THBS1 THEM6 TICRR TIGAR TIMELESS TIMM10 TIMP1 TIMP3 TIPIN TJP1 TK1 TLR2 TMEM132E TMEM176A TMEM178A TMEM200A TMEM234 TMEM255A TMEM38B TMEM45B TMEM88 TMIE TMOD1 TMPRSS3 TMPRSS9 TMT1A TMT1B TNFRSF12A TNFRSF21 TNFSF11 TNIP3 TNNC1 TNNC2 TNNT1 TP53I3 TPPP3 TPX2 TRAIP TRIB3 TRIM29 TRIM63 TRIP13 TRNT1 TROAP TRPM6 TSACC TSBP1 TSC22D3 TSFM TSLIG3A TSPAN7 TTC39C TTC9C TTF2 TTK TUBG1 TUSC3 TXNIP UBE2C UBE2S UBE2T UCHL1 UCHL3 UCK2 UGGT1 UGT8 UHRF1 UQCC2 UQCRQ USH1C VAMP2 VMP1 WARS1 WASF3 WNK2 WSCD1 YPEL1 ZBTB20 ZBTB4 ZBTB47 ZC3H12B ZDHHC1 ZMAT4 ZNF185 ZNF223 ZNF25 ZNF280D ZNF514 ZNF540 ZNF587 ZNF79 ZSCAN31 ZWILCH ZWINT
Column: 1752-0509-6-117-S2.xls-Day_7-GeneSymbol
Caption: lists of DE transcripts from days 3 and 7 are available in Additional file **2**  Additional file 2All genes found differentially expressed on day 3 or 7 post infection  Click here for file

Genes (10): ABCA12 AGTR1 APLN GSTT1 KLKB1 MYL7 SOX18 SV2B SYNM TRPC4
Column: 1752-0509-6-117-S6.xls-Day_3_Down_Regulated_Genes-Molecules
Caption: to the effect of the regulation on cell cycle (see Additional files 5 and **6**)  Additional file 6Work Book Explanation: cell specific gene ontology enrichment. All genes lists were separated into up- or down-regulated when comparing CA04-infected tissue to KUTK4-infected. DE gene's Genbank Accession ID was uploaded into Ingenuity and the benjamini hochberg corrected P-value was used to quantify enrichment. Here we report all categories with a FDR adjusted P-value < 0.05  Click here for file

Paper: PMC3481363
